Paper: PMC10309027
Gene lists read by software from the paper's tables and supplementary files (Rummagene). Names were converted to human gene symbols, whatever the organism studied; row order is not kept.

Column: fncel-17-1175427.pdf-3-Unnamed_0
Genes (5): CASP3 PON2 CDH23 SOD2 HSPA1A

Column: fncel-17-1175427.nxml--Unnamed_0
Caption: publications, so we conducted a systematic review of each of the 25 screening polymorphisms (**Table 1**)  The primary results of the meta-analyses in exploring the relationship between gene polymorphisms and NIHLCATGSTGSTP1PON2SOD2CDH23HSP70CASP3EYA4GRHL2
Genes (9): SOD2 CAT EYA4 CDH23 CASP3 GRHL2 PON2 GSTP1 HSPA1A
